Paper: PMC3599197
Gene lists read by software from the paper's tables and supplementary files (Rummagene). Names were converted to human gene symbols, whatever the organism studied; row order is not kept.

Column: 1471-2350-14-18-S8.csv--Unnamed_6
Caption: those loci that satisfied an FDR <0.05 in the peripheral blood analysis (N = 11**8**)  Additional file 8: Table S4Summary of the linear mixed-effects regression model using the iPS cell data set filtered loci that satisfied an FDR <0.05 in the peripheral blood analysis (N = 1183 probes). Column headers include: Illumina identification name (cpgids); Bonferroni-corrected P-values (bonferroni); False discovery rate P-values (fdr); Uncorrected P-value (raw_pvalue); Chromosome location (CHR); HG19 Map position (MAPINFO); and RefSeq gene name (UCSC_RefGene_Name)  Click here for file
Genes (426): SDC4 TMEM184A ITPKB TRIM47 EPAS1 C6orf141 H1-0 ABTB2 PLEKHM2 PRAF2 FSTL3 EPHB3 SOST SCAP TNXB PNPLA3 LIPG LRRC47 KSR1 TMEM174 ZNF560 PLCG2 ALOX15 TMIGD1 SLC25A35 GRIN2D VPS37C TUBGCP2 WNT3A NOTCH4 BLTP2 IGSF9B ACOT7 LRATD2 HLCS OCA2 ZNF7 HOXC8 NXN TRAF1 DHRS3 DPYSL5 CD248 HOXA6 TENM2 CNBD2 CCDC144A ZNF346 CACNA2D1 FGF19 IKZF1 ZNF235 PREX1 TTYH3 ZNF317 LMOD3 ULBP2 ASCL2 RNF187 MYLK4 PDCD7 WNT10B ENGASE XDH INTS11 SKIC2 CNIH1 BRSK2 CCDC88C PRKCA XPNPEP2 AGPAT3 ADARB2 VTCN1 PPFIBP2 FAM149A EVI5L MNT DNAH10 CIDEC CIMIP6 ARHGAP12 ANO9 TMEM234 WDR27 RHBDL3 PAX5 RFPL3 PTPDC1 MYO16 UBALD2 MDGA1 PA2G4 MDFI ZNF544 DIDO1 HOXA2 LMF2 NPPA MBTD1 DCLRE1B NAXE GSS VWA7 SEC14L2 PRKD3 CATIP CA6 ODAD2 ADIRF ARRDC5 PIEZO1 CHRM3 ALDOB IFT57 NPHP4 PPP1R9B MIEF1 RBM33 SCN11A ACSBG1 HOXD13 CD300LB HDC CFAP300 BMPR1B PLEKHG2 TRNP1 COL26A1 KIF19 EXOC3L2 MACC1 LTBP2 SIX5 PLCD4 PURA KRT81 LMX1B ZBTB12 KHDRBS3 SH3RF3 CFAP74 CRISPLD2 PBX2 TFAP4 TRIM25 COL4A2 ACOX2 GABARAP ESRP2 PAIP1 MED29 MRPL48 CCL18 NADSYN1 MED11 AHDC1 IDO2 RING1 FBRSL1 C2CD2L CCND2 NLGN1 RAP2B ATP10A CYP4F22 CCN5 HOXA5 BATF HOXC4 HSPG2 XKR4 MYT1L DOK5 LRRK1 MAP2K3 ZNF253 BTBD19 PGS1 ISY1 DOCK2 GUCY1A2 ANKFY1 ATP8B2 PANK4 COL9A3 NID1 ZCCHC14 IL17RD KLC3 MCF2L CACNA2D3 LMOD1 NGFR TMEM45B TRPV3 NICN1 FOXG1 LMF1 CABLES2 C14orf180 MED9 ZNF718 MAGEB4 MPI CD4 NAT14 HDAC4 ARNT2 SLC35D3 DAPK1 EPS8 SPAG5 TMEM132E PACSIN1 CLDN15 ARHGAP23 MUC5B CHAF1B FCGBP VENTX ZNF90 ZC3H7A GDF6 SLC16A8 TWIST2 RPS19BP1 TDRD7 TRRAP KRT19 SCAMP5 RPH3AL PTGER1 TUBA4A PFKFB1 IDE TUT1 TRIM15 LGI2 SLC9A5 MAFA H1-4 CNPY3 SLC6A19 GRK2 FASN MBOAT1 IRX3 TMEM82 PFKFB4 ANKRD10 GRTP1 TSPAN10 ZNF880 SEMA3F SLC45A1 ECEL1 PDIA6 RYBP IGLON5 VN1R1 GRPEL2 STARD9 OTX2 CAMTA1 TSC22D4 ADGRD1 ZNF668 PRTG SPATA18 KLF1 TPGS1 CNGB1 UBXN8 PRRT1 SLC9A3 HS3ST6 ARMH4 EFNA3 PTH1R USP30 HUS1 H3-3B KCTD21 TSNARE1 TRPM5 PTPN9 RASA3 LRRN4 PRRC1 TAOK3 GNG13 KCNH3 RCOR1 CCDC170 B4GALNT1 MEGF6 C4orf36 ARHGAP24 CDC42EP1 CENPW NELFB RHCG ZNF691 GALNS SNX30 TMEM114 PRAMEF4 GALNT9 ZNHIT3 DENND1A KANK1 SPEM2 POLR2G C1QTNF7 MLLT3 CFAP92 PTK6 INSYN1 MATN1 CSNK1G2 FGD5 CARS2 GALNT2 ZNF442 ECE1 TBL1XR1 RAD52 PAX9 MIPOL1 DYNLT1 SLC22A11 GLCCI1 E2F1 COX4I2 PHRF1 LDLRAD1 PRSS36 ACTN3 TBC1D16 ADCY4 FGF17 SOX10 ZFYVE28 LIMD1 TNRC6B AMN MICA AARS2 NFIX H3C12 ZFHX3 SLC15A4 PLBD1 MCOLN3 BCORL1 GAST GALNTL6 ZCCHC2 TRH ZFP57 INPP5A ANAPC15 PERM1 UPK1B NOBOX SLC23A2 TNFRSF11A PTPRE SFT2D3 PLCB2 ZNF423 TIPE2 DUSP9 REXO1 LAG3 PATE4 PDE4DIP CRYBB3 VSX2 DCAF1 KIF5A HECA MARVELD3 SH2D7 AGBL2 ZNF180 TNS1 MECOM CFAP157 ALS2CL FAM50B LRFN1 RTBDN ADCK2 MAST3 SRPK2 NOTO LYRM9 GALNT17 TTC9B EYS STK32C COLEC12 RABIF SLC35D1 RAI1 MAP7D1 CRTC2 FOXO1 ROBO3 EXOC3L4 AGAP3 LRPAP1 TMEM267 CLN8 CDH4 UACA DUSP7 FOXL2NB HERPUD2 EXT1 CCNT1 KIAA0513 CLEC16A KRT6A
